Gene lists read by software from the paper's tables and supplementary files (Rummagene). Names were converted to human gene symbols, whatever the organism studied; row order is not kept.

Genes (5): C12orf57, C3, C4A, C5, C6
Column: fmicb-08-02635.nxml--Number_of_carbon_backbone
Caption: Table **2**  Antibacterial activity of fatty acids against C. difficile strain R20291C3C4C5C6C8C10C12C14C16

Paper: PMC5776096
